Gene lists read by software from the paper's tables and supplementary files (Rummagene). Names were converted to human gene symbols, whatever the organism studied; row order is not kept.

Genes (22): ENTPD1, FOXP3, IFNG, TIGIT, CD74, LAYN, HLA-A, TGFB1, GZMB, PRF1, PDCD1, CST7, IL10, ITGAE, GZMK, TAP1, HLA-E, HLA-B, GNLY, LAG3, TAPBP, HLA-C
Column: mmc3.xlsx-TablsS3_Pvals_T-symbol

Genes (960): SEMA5A, CXCL14, KRT23, CD24, TPD52L1, PRDX3, SACK1E, CSDC2, MYMX, JUND, PA2G4, COX17, MEST, RTF2, DAD1, JPH4, CCN2, MARCKS, HHLA2, CPE, CARD14, ADH5, NTM, SMYD3, VCAN, NUCB1, MMP7, ZNF385A, EIF2S2, DDAH2, LDLRAD4, BMP4, PCBP4, BTG2, MAP1LC3B2, ABHD2, UBE2I, TMED9, BBLN, GTF3A, SIGLEC5, LEPR, STK10, LRRN1, ITIH5, PTP4A3, KDR, ABCB6, CTXN3, BTLA, C1GALT1C1, CNOT8, NKG7, S100A1, KLRB1, ADGRE1, MYBPH, CTF1, FAM131C, RBM39, SCGB3A1, CYSTM1, TNFRSF11B, SDC2, TCF4, MOXD1, ITGB1, UBE2B, TAS2R30, NRXN3, GNAI3, PPIAL4G, GOLIM4, PCSK1N, ID1, GAS7, JUNB, TUSC2, POSTN, SSU72, PNMA5, VDAC1, MRFAP1, GRIN1, PXDNL, NFATC1, ADAR, ZFPL1, NLGN3, INSR, AFMID, KRTAP5-10, PPDPF, SHCBP1L, TPH1, PPIC, WIF1, LAMP5, CFAP92, RALGPS2, TFPI2, PYURF, HPCAL4, CD9, ZMAT5, IFT25, KRT5, HNRNPC, MAP1B, SNAI2, SPACA3, FGF3, SERPINI1, SLC16A3, SERPINE2, WTAP, NKD1, FGF8, FBLN2, RAB38, PABPN1, MATN3, H2AC18, ALDH1A3, SH3TC2, ZBP1, HMGN3, AK8, CYP11A1, FKBP3, SERINC4, NKTR, PCDHGB7, DIO2, FSBP, CARD16, COL16A1, MEF2C, IFI27L2, GPR85, ROBO1, MT3, PCBP1, SARAF, DPEP1, TIMP1, OPRK1, TLR10, ATP1B1, LDOC1, EML4, HHIPL2, TPM3, DSTN, ERAS, C20orf144, MED12L, ZNF878, SH2D4A, MBOAT1, KCNN2, CD47, TPBG, CHMP1A, LRATD1, ATRX, RAB5IF, ADORA1, PALM2AKAP2, KCNS3, ASXL1, CTNNB1, FFAR3, MACF1, TMCO1, PRSS53, KIAA1755, H2AC6, MORF4L1, MAF, KRT31, RBBP4, SLC26A8, PHLDA1, FRAS1, TMEM9, ID4, KCNA7, ARAP2, PHF23, DACT3, PCCA, SCP2, YWHAB, CDH2, PRSS56, WFDC1, TBL1XR1, CDC37, MMP2, NPIPB13, TPPP3, COMT, KCND1, SSR2, MFAP2, JUN, BCAM, DDX24, SCIMP, SET, AGAP2, RAC2, FOS, PTHLH, GRIN2D, CCK, ATP6V1E1, PTP4A1, ARPC5, FUS, KLRC1, CYP17A1, COX7A1, NPB, MSRB2, PRDM6, MGST3, TNK1, WNT6, IFI16, VSNL1, CEACAM16, ARPC1A, ELOC, SPATA12, LANCL3, RBM6, SELENOW, FLRT3, LBHD1, OLFM4, CCN6, NCOR2, BAMBI, GPATCH3, HEPN1, VAPA, LMO4, PLAC8, CFAP141, SELENOM, MNX1, PLXND1, SRSF11, GADD45A, BRD7, CTSL, CALD1, SON, HSPA6, UBL7, POGZ, MTHFD2L, VGLL4, SPCS2, SLAMF6, SLC45A2, HSBP1, GGH, MYRFL, CADM1, RBM25, UBXN1, SIRPG, CSDE1, RLN1, SF1, PNISR, GRN, NOX4, CRIP2, IGF2R, NOS3, FREY1, ARGLU1, DKK4, XKR4, ELAPOR2, GSN, FOSB, METTL26, LMNA, SPG7, SLC24A4, IKZF2, ACAA2, MRPL18, TUBA8, KRT81, CTNNBL1, RET, ALKAL2, HSPA5, SYCP3, GTF3C5, SCUBE2, SIRPD, PCOLCE, PDE4D, ANXA1, SMIM3, FRMD1, TLR7, LAMP2, CIB3, MORF4L2, HNRNPF, CST1, MS4A2, DST, AKAP9, PMAIP1, LUC7L3, GADD45B, SDR39U1, CHURC1, ZNF80, PRSS23, LY6H, KMT2E, ECM2, RNMT, HSPA1B, STOML3, TIMP3, TUBB2B, TSPYL5, HERPUD1, TULP1, SH3BGRL, MCL1, TSN, SACK1A, TMEM53, CD6, SLC22A13, THOP1, RGCC, PTGR1, MYOT, H4C15, MMP11, VKORC1, HIGD1A, PPIG, HGF, PAMR1, FNIP1, SMYD2, TEX12, NPC2, KRT73, IP6K2, CD3D, HNRNPDL, OR51B5, PPM1E, PKIG, CRISPLD1, CYP26A1, TMEM200A, PDXK, TLE4, IGF2BP2, CLEC2B, TRIR, PLD3, TAGLN3, OMG, AREG, REEP1, YWHAE, LTB, TCEA1, S1PR3, CST7, CLPTM1L, CC2D2B, LRRC36, GPR174, PHEX, DAAM1, CLEC2L, NFAT5, EPHB1, METTL9, INSM1, QPCT, RAMP1, MRPL27, ERP44, HEATR9, SLC20A2, ZNF503, SCN4B, BANF1, AVPR2, HYI, SERPINH1, AKAP13, SPTBN1, EIF4G2, BST2, NSFL1C, TNFRSF11A, COL9A3, COX20, GABRA4, GP9, CORO2B, ACR, IGFBP5, FGF14, DBNDD2, CCDC158, COPZ2, WDR41, CRH, TMEM123, TNRC6B, ANKRD2, KCNMB2, NKAIN4, ATP1A1, GKN2, CCDC107, CTSZ, PRDM1, MAP4K4, ABHD12B, PTBP2, LRRC15, TMEM233, JPH3, LRFN3, PRR9, CFDP1, NID2, DEFA6, XRN2, EGFL6, MME, SMCO2, BHLHE40, EGR2, SDR42E1, PCDH19, C1QTNF3, TMEM132B, CBX6, TCF15, G0S2, CXADR, TAF1D, CAPZA1, CCL2, ATP6V0A4, SLC46A2, PAX2, NOPCHAP1, FHL1, DCLK3, ULK4, EPSTI1, SLC17A7, VAMP5, TMEM213, ITM2C, SF3B1, MACC1, AFF2, SEL1L, SPATS2L, IFT22, MACROH2A1, RTRAF, HERC6, DPYSL2, CDC123, EIF5B, KDELR1, PAPSS1, RNF186, UGP2, POLR1D, ZFAND3, TNNC2, LTB4R2, FGF17, PFKP, COL4A1, FREM1, LIMS1, PPP2R5E, CLIC1, STK31, CDKN1A, EIF3A, ZFAND5, BAIAP3, TACC1, VCF2, UBE2L3, ADCY8, LMAN1, CPNE9, HSD11B1, CHRNA3, LUM, RORA, PRRC2C, TMEM119, TUBA1A, SLC5A10, GALNT1, INSIG2, ENPP3, SST, NPTXR, MAB21L4, NDUFB9, SLC5A5, TTC17, PNMA2, WNT5A, RASD2, OCIAD1, HNRNPH1, TOB1, TGFB1I1, SIGLEC6, PIK3CG, BACE2, FOLR1, CCND2, FREM2, FGF20, APCDD1, DLX5, XTBD1, CACNA1H, MS4A6A, BAZ2B, IL6, STMN2, GPR37L1, PON2, GPBP1, LSM2, NFILZ, MYOCOS, NUDT4, PPP1R15A, CDC42, ADRB1, IGF1, WLS, ERBB4, SEZ6L, UGGT1, WASF2, SP5, SCT, ATP6V0E1, MEI4, FBXO32, RAMP2, MEGF6, RCVRN, RDH10, CFAP221, UCK2, ZFAND2A, CAPG, SDCBP, IQUB, SNCB, VMP1, HNRNPU, LMO7, CACNB2, BPTF, NRP2, CLDN5, SLC3A2, GCM1, AMACR, SLC18A2, COMMD10, TMEM230, HSPA2, CARD19, IFI6, LILRA1, ATRAID, NBDY, PYCARD, CFL2, FGF22, ATP2B1, INSC, EIF3L, ADAMTS18, GABARAPL2, NOTUM, FGL2, CTHRC1, HSPH1, IER3, GPRC5A, NXPH4, BGN, GNS, ZNF365, SRARP, LITAF, GRM3, SAR1A, KLRF1, CD99, KIF26A, H2AJ, TMEM26, DAB2, ARF4, TNFRSF4, FKBP1A, OLFML3, LHX1, LIX1, ISM1, MRPL13, UBE2F, SLC34A1, ANXA11, ZBTB20, H2AC8, NPW, STMP1, RNF167, SLC26A7, SSBP4, METAP2, PSMA4, PHPT1, SRSF2, TCTN1, GXYLT2, GPR155, CLDN11, TSLIG2, ADCY2, ARHGAP29, CD44, GH1, CEMIP2, NR4A3, RASGRF1, RAD51, FAM124B, SERTAD1, OSBPL6, SAP30BP, TMEM45B, EDN3, ASCL5, CDH15, KRT8, TENM4, NR3C1, EPB42, TRABD, CACNG2, EIF4B, SRSF7, SULT2B1, BSG, TMEM126B, ETV5, DNAJC12, CD7, ID3, ANXA13, ATP6V0E2, TSGA13, HDDC2, LRRN4CL, CCNL1, KLHL11, DDX5, SCCPDH, TRAPPC1, MFAP1, SRSF5, SSB, ARL4A, KLHL6, PNMT, HNRNPM, SLC16A14, COL25A1, SLAMF7, CHD6, COL26A1, SF3B3, CHST11, RHOBTB3, RYBP, TGFB2, S100A3, MYPN, CPA4, VAMP3, REG1A, COL6A2, AS3MT, TAP1, AMBN, BOK, PCDHGB5, SERPIND1, VIM, KLF10, GAB3, RCN2, TAGLN2, LRTM1, PHB1, FAM234A, SLC39A12, KCNMB4, ZBED2, AOPEP, ITGB1BP1, ECEL1, KANK1, NXNL2, SAMD5, MLLT11, DDIT3, OSTF1, ARHGEF4, DUSP2, CD59, FBXL13, AZU1, ABHD14B, SLC13A4, PREB, LST1, ACE, ANKFN1, NR4A1, COL1A1, TMEM163, LRP1, KCNQ1, SOX4, TSPO, HS3ST2, CCL4, VPS36, TSPAN5, SMOC2, APLP2, NR2F1, MUCL1, PDIA4, HEPACAM, TPD52, RBM24, GNG3, ZFP36, ARHGAP22, YWHAQ, PPP1CB, ILDR1, LSP1, CMTM6, KRT36, PTGS1, ZHX1, NUPR1, RAET1E, MYH7B, BIN2, ZNF704, SEMA4F, UHRF2, IGFBP4, TUSC3, CD69, PTGIS, APIP, PTN, RPN2, COTL1, EID1, CD81, RBMS3, TMX4, TDG, COL11A2, EGFL8, ZFP36L1, SGMS2, RABAC1, CTNNAL1, NFKBIA, MYBPC2, TSC22D1, CTSC, DNAJC9, ADGRL4, POPDC3, F5, ESF1, PFKFB4, HSPA1L, TBX3, CRABP2, SNORC, PPP1R1B, SDHC, ESRP1, PDZK1, COL27A1, CHST6, P4HA3, STARD3, ROBO2, SCML1, NPY, NPIPB9, TTC3, VAMP2, SCGB2B2, HACD3, NRN1L, UNC5B, CNPY3, NONO, RGS7BP, CD8B, GNG11, MAP2K6, DPY30, TESC, SS18, CDKN1C, MAGED2, MED28, NREP, SLC1A5, SCART1, MDH1B, TAL2, SMS, TMEM50A, ATP6V0B, B9D1, CCNO, IER2, RASL11B, PODN, SERBP1, NR2F6, CXCR4, RERE, IER5L, CRIPTO, TCEAL4, NAV2, SRRM2, PLPPR1, IDI1, MYH15, ARHGDIG, HEATR4, JMJD1C, FAM184B, GNAS, CCND1, WDFY4, DDIT4, RRAD, CACNB1, PFDN2, BZW1, STX5, SPDYE3, CBR3, FAM229B, TLDC2, EFHD1, GPR68, EGR1, TCEAL9, ELF1, MSI2, KNDC1, NPY1R, GJA1, SLC25A1, ILF2, DDA1, EIF2S3, CHD4, YPEL3, ARHGEF18, RAB3IL1, NCR2, SLX1B, TINCR, PHF14, LRPAP1, ADAM18, PLA2G2A, BAG3, PRDX5, ABRACL, PGAM1, DKK3, PROM2, NGB, PTGDS, NIFK, PLK5, DYNC1H1, KCNK3, LY6E, COPE, DCAF13, SELENOK, SRPK1, SFT2D2, SNF8, PYM1, CAV1, KRT9, NNAT, LRRC70, LRRC63, MXRA5, LYSMD3, ADAMTSL1, MMEL1, HOXD1, EMP3
Column: mmc4.xlsx-module_1-Unnamed_0; mmc4.xlsx-module_1-gene

Genes (164): ERFE, DYNLRB1, RGS1, ARL6IP1, EME1, FLYWCH2, JPT1, H4C3, RNF141, MAD2L1, RRM2, GABBR2, COPS6, DTYMK, CXCR5, IL1R2, RPA3, TMEM156, BUB3, CDKL2, NMI, OPRL1, H2AZ1, CCNK, CNN1, CENPF, PKM, APOBEC2, UBE2C, CCL4L2, TIMM13, BFSP2, MRPL51, ZDHHC12, PCLAF, CENPN, TRIM60, CCDC81, ARHGDIB, LSM4, CCNB2, PHGDH, LBR, BIRC5, HMGB2, TK1, NOP10, PRADC1, SRM, VAV1, CCDC88B, MAL, SSBP1, CBX5, C1QC, GPR176, CDK1, CLEC4E, NUF2, BOLA3, LSM7, RGS5, MT1M, CDC20, LRRC25, TOP2A, H1-6, LRRC55, ZNF469, CFP, DTHD1, UBE2S, TYROBP, YWHAH, SPTA1, HNRNPAB, CPSF3, NUSAP1, PRELID3B, CORO6, TMEM14B, GGCT, TPM2, CEP57, H2BC9, CDH26, CKS1B, ITGB8, FAM167B, GBP7, PTTG1, ITGB3BP, FILIP1, S100A8, SKA2, HRH1, AURKB, KLF8, EDDM13, SNRPD1, COX8A, PBK, UAP1L1, UBE2T, S100A9, ARHGAP30, SPC25, HMGB1, PPM1N, CCNB1, MRPL21, UNC13A, FFAR2, MPHOSPH6, SCARA5, CCL23, PSMC3, H2AX, ARL2, ERH, GNAO1, DHFR, COMMD4, C16orf54, H1-5, RALY, CAVIN3, RANBP1, H2BC3, IL7R, CDKN3, AIF1L, EIF3G, TYMS, TOP3B, MICOS10, BICDL1, GIMAP5, CKLF, BCL2L12, TROAP, PGP, SMC4, ZWINT, CD101, PTGDR, ACSM3, KPNA2, LRP8, APBB1IP, VPS29, HMGB3, H2AZ2, FABP5, MCM7, SRSF3, TMEM106C, CLIP4, SLAMF8, SH2D1A, LYVE1, TXK, CENPW, CDK2AP2
Column: mmc4.xlsx-module_2-Unnamed_0; mmc4.xlsx-module_2-gene

Genes (420): DISP2, PSMD14, DEFB1, CFH, SGPP2, NDUFS6, PTPRN, GDF15, MCOLN2, AOC2, FAM177B, GADD45GIP1, CEND1, MAOB, IL13, IDH1, MBOAT4, AMBP, AGXT, SPINT2, COX6A1, FABP1, ANXA4, TMED2, GPC3, CXCL12, GCSH, LEPROTL1, GTSF1, ORM2, SPARCL1, DCDC2, APOB, PITX1, AZGP1, ERRFI1, USHBP1, PROC, NR4A2, CYP2E1, FGA, ANGPTL3, CXCL1, AKR1C3, RFK, MRPL20, LILRA6, A2M, SECTM1, CYP2C9, ADH4, LDHA, ZNF488, KCNQ4, CD27, AGTR1, LRRC4, DEPP1, DNAH3, DBI, DSC3, CYP2D6, MRPL52, GAMT, NDUFAF8, ANGPTL8, ARG1, MEFV, UQCC5, CLDN10, GUCD1, TRIM34, ECH1, HPD, SNRPF, MRPL55, ECHS1, TST, ERGIC1, FDPS, HBA2, NDUFC1, C4BPA, SNRPE, CPS1, EIF3D, ALDH4A1, TMEM141, NDRG2, COX5B, SDC4, PCK1, TKT, TMEM14A, MYT1L, RAB2A, CRACDL, CFAP73, NME4, MRPS5, ATP5MK, ID2, NHERF4, RNF212, KIR3DL2, NDUFB10, ZCCHC9, PET100, CACNA1E, CEBPA, RRM2, TMEM212, EIF3H, ABCA10, HPX, ANG, MPST, F2RL2, ATP5F1C, ALDH3A2, ADI1, PLG, APRT, SMLR1, H3C11, TOMM20L, CIMIP5, APOC3, MPC2, SLC38A2, TICRR, GLP1R, A1BG, CD164, FGB, ISG15, SNU13, FIBCD1, ORMDL3, SULT2A1, PXMP2, CPB2, CYP3A4, SMIM1, BOLL, NADK2, TMBIM6, TNS4, ALDH2, ZNF66, CD80, APOA1, HMGCS1, SORBS2, HNMT, KCND3, GPR84, ATP5F1A, PCDHAC1, GDPD3, CXCL8, RBP5, ACSM2B, GALNT3, NDUFAB1, SAT2, CLU, LEAP2, ATP5MJ, TMT1A, S100A10, HP, ACSM2A, CLEC4G, ITIH2, CHRAC1, MTX2, AFP, HAS1, CLN8, KNG1, CYP27A1, COA3, SDC1, FGL1, SLC25A5, SFRP4, APOC2, ISG20, AGT, VTN, PCBD1, NDUFA11, PLCD4, FLT4, TMPRSS13, CYBA, TCIM, SNCAIP, PLAAT5, MT1G, FTCD, ACKR4, INPP4B, PRM1, NCOA4, F2, POU2F2, IL23R, AMDHD1, MMP10, FXYD1, C3, TF, SERPINA7, CXCL6, CLCF1, BRI3, SIGLEC9, QPRT, NDUFB1, SLCO1B1, C1S, AOX1, ALB, TAPBP, ATP5MC1, GLUD2, ACAA1, SHD, TM4SF5, NUDT11, CYP4F2, ATIC, SERPINA1, FZD9, G6PC1, ATP5PO, SCD, KCNJ13, PDK4, CAMTA2, AHSG, RNF222, SLC2A2, ASGR2, CFAP43, AKR1C1, HADHB, PLCL2, BAAT, IRF2BP2, ETFB, IL5, FPR3, RARRES2, SELENOP, TAS1R1, GSTO1, NOP56, ASGR1, ADAMTS2, EMC7, CPT1C, GALNT15, CLPS, HPN, LGALS2, SERPINF2, HPR, ELP2, BRK1, AADAC, PAH, NTHL1, REL, ZFP69, MGST1, CYB5A, MPLKIP, APOC1, UQCR10, ZNF331, BLK, LCK, MAT1A, GALK1, ST6GALNAC3, ORM1, HMGCS2, AHSA1, SEC62, BDKRB2, ATP5F1D, FXYD5, EIF2B4, C10orf105, A1CF, PGC, PRSS35, APOBEC3H, FGG, APOA2, TTLL9, ZFP36L2, MTTP, HSPE1, ZBTB12, CX3CR1, TIMM17A, ELF3, MGST2, GCHFR, SORCS2, CFLAR, DUSP23, EXOC3L1, ITGAM, SORD, ADPRH, FXYD2, ITIH1, SLC38A8, EML5, VWA7, TFCP2L1, LAMP1, ATP5PF, SLC16A1, SPP2, TNFSF15, PSMA5, GPR17, ADH1A, NUDT10, F10, DPM1, GPX3, SEC61B, NDUFV2, MRPL41, RNF175, APOH, ODC1, TNFAIP3, GORASP2, IDH2, MSMO1, TACR1, IMPDH2, SPON2, TXNIP, SLC25A47, ACADVL, ST6GALNAC1, TAS2R31, RAD23A, TFG, GSTK1, CYP4A11, RNASET2, STARD10, NAV3, CD300LF, CFHR1, EBP, MTLN, APCS, PRXL2A, RBP4, SPP1, XAB2, RORB, CDH8, ATOX1, VAMP8, ADGRA1, FOXI1, SERPINA6, CAT, P2RX5, GSTA4, IGFBP1, C9orf43, BEND6, FAM8A1, APOM, TNFAIP6, AK3, NAA38, GPA33, COX14, ITIH3, DLK1, HTR1F, TEX29, NOP58, VSIG10, PLCG2, GC, GUCY2C, MASP2, GLUD1, SOD1, MAN2A1, LY9, PAX6, GPX2, GSTA1, GALM, H2BC14, CYP21A2, TTR, SUB1, MIF, SP140, HBA1, COQ8A, PPA1, CYP8B1
Column: mmc4.xlsx-module_3-Unnamed_0; mmc4.xlsx-module_3-gene

Genes (494): HDGF, ENO1, PCM1, H1-10, PAICS, MRPL40, TNRC6B, AGT, PHPT1, SULT1E1, NOTUM, FBLN1, ARF5, HSBP1L1, IER3, HMGA2, LIPC, TMED2, UBC, AKAP9, UBE2S, TUBA4A, TUBA1B, SORBS2, CST1, DDX17, YBX1, DDT, NUCLEOLIN, CCT5, TIMCC, CCT4, UBE2L3, MRPL9, PPP1R7, ARF1, BEX4, LDHA, MRPL4, CCT7, RHOB, HSPA6, PSMD4, PTGR1, SSR2, FDPS, TFF3, NKTR, C1QBP, UFD1, HMGB2, SCCPDH, MRPL24, SULT1A1, LTAP1, SNRPE, ADH6, MGST2, SRSF6, SCP2, H2AC25, ROBO1, NCOA4, EIF3E, SDHC, RARRES2, MT1A, TSEN15, MAP4K4, COTL1, BNIP3, PMF1, FDFT1, H3-3B, SLC2A2, CES1, PSMD8, NDUFV3, APOC3, SLC16A1, C1orf35, PEG3, ZFAND5, ACAT2, NUPR1, PSMD14, PSMG1, NDUFA10, FXYD2, ATF5, MT1F, STMP1, IFI6, CTNNB1, EIF3G, CFH, SLC39A1, ZFAND2A, CAPZB, UBE2T, JMJD1C, DDX3X, SULT2A1, ASGR1, EPCAM, RPA3, OLA1, NIPSNAP1, EIF3I, PSTPIP1, HAX1, CKS1B, DSP, MRPS34, VMP1, SNRPD3, DTYMK, DNPH1, TRAM1, FNDC3A, PHF14, LRP5, SOX4, CCNL1, SRM, TRA2B, PCK1, PLIN2, PGAM1, ITIH1, EIF5A, AAMDC, CDH2, RAB13, RNMT, RHBG, DUSP9, GPX2, EBP, TIMP3, F2, NKD1, BPTF, CALD1, MIF, ETFB, COA6, CD302, IDH1, TRA2A, AKR1C1, TTR, FOS, TOMM20, HSP90AA1, ACP1, GLTPD2, DPEP1, ZBTB20, PYURF, COX6A1, NDUFA7, PSMB4, PMM1, MDH1, REEP6, MTIF3, ATP6V1G1, RBM8A, CFHR1, KLF6, SRSF5, COX7A2, NBEAL1, MRPS21, TALDO1, GPBP1, HMGA1, MZT2B, MASP2, ENSA, PSAP, ALDOB, SRP9, ABCA1, GCAT, LSM4, NAXE, PRP4K, COMT, AMN, APOM, GADD45A, SCARB2, DDX39A, ATP5MK, UBE2C, ZKSCAN1, KANK1, MPST, S100A4, H2AC6, NME4, RAN, H2AZ2, BHMT2, PABPN1, WTAP, UFC1, NOP58, FCGRT, SEC61G, PMVK, MAN1A1, SERF2, IGFBP1, MDH2, HP, IGF2BP2, TYMS, CCNI, ALB, VIM, APCDD1, COX6C, GPAM, CEBPD, TMEM176A, ORM2, XRCC5, CANX, CSDE1, ARGLU1, REG3A, MAT1A, HM13, MRPL55, SLC27A5, APIP, AKR1C2, ADH1A, TAGLN2, SQSTM1, NDUFS8, GNG4, GAPDH, NQO1, LECT2, IGFBP2, PRMT1, CACYBP, GRN, DPM3, HES1, PSMB2, MRPS14, DNAJB1, ATP1B3, GTF2I, TSPAN3, TOMM40, RFC1, TMEM176B, PFDN2, ILF2, NUDT4, RTN4, ARL4A, SERPINA6, CDC42EP1, USP22, GSTP1, CNIH4, HLA-DRA, MT2A, PNRC1, FH, HNMT, CREB3L3, SELENOP, ATIC, CCT3, OAT, ATP5F1B, ELF3, TTC3, GPC3, SON, AUP1, PSMA7, CXADR, SNRPA, TUBB4B, ODC1, PTMA, TUBA1C, PTTG1, OCIAD2, GPX4, SLC39A5, BEX3, UQCRB, GSTO1, EIF4G2, POLR2E, TCEAL8, DUSP6, S100A9, ATRX, NREP, EIF6, ZFP36L1, NTHL1, KRTCAP2, DHCR7, PNISR, NUDC, CALM1, FAU, ATF4, COX20, PSMB6, COMMD6, MT1G, H1-0, H2AZ1, PHLDA1, CES2, TECR, NME1, ANG, NAP1L1, ASS1, N4BP2L2, IPO7, LY6E, CRABP2, S100A10, CD164, EIF4A2, FTL, C20orf204, ISOC2, MARCKS, SAMM50, SUMO1, ERBB3, ATP5MC3, TSC22D1, PFN1, A1BG, GAMT, PSMC4, MT1X, SAT1, BSG, PRKAR1A, ITGB1, CYB5R3, TMEM245, GSTA1, PYCR1, UTRN, SMIM1, CIRBP, TAF7, GUK1, CPD, KRT19, NDUFB3, RNF187, NDUFS2, H3-3A, MPC1, AHSG, ID3, AMD1, HSPA1B, ZFP36, GOLIM4, STARD3, GGH, PRDX6, HSPA1A, ATP5MJ, PRDX1, UGDH, EIF3D, S100A11, S100A16, MGST3, GOLT1A, GATM, MBNL3, SELENOM, LUC7L3, PPIA, AHCY, ITPR2, TXN, SNU13, SEC62, TMEM106C, MTX1, LMNA, AGXT, BRI3, SOD1, COL2A1, SUCLG1, PPIB, MGST1, METTL26, ACTG1, FAH, ORM1, DST, CCL15, BEX1, GLUD1, EFNA1, HPX, ACTB, DDAH2, MTTP, TBL1XR1, SAR1A, H2AX, CLU, PSAT1, CAPZA1, BTG2, HPD, EIF4EBP1, APLP2, ANXA2, XRCC6, HSPE1, ETNK1, MTLN, CHCHD10, NPW, EPHX1, FXYD1, TPI1, NENF, PGC, BLVRB, MT1E, CNPY2, ALDH1A1, SCD, RRP7A, ATP5MF, TKT, EID1, ZRANB2, ACBD6, ECHS1, RAMP1, HNRNPH1, GOLGA4, BIRC5, HSPD1, ADH5, ADI1, AKR1C3, MMADHC, TPM3, LAMTOR2, FABP1, APOC2, EEF1B2, ELMO1, C4BPA, SSB, S100A14, NDRG2, DKK1, TMEM258, ID1, MRPS15, SNRPB, ITIH2, CD74, ALCAM, CDKN3, AZGP1, TAF10, RBP1, RANBP1, STK25, ARG1, MAP2K2
Column: mmc5.xlsx-HEC_deg-Unnamed_0; mmc5.xlsx-HEC_deg-gene

Genes (578): FRA10AC1, CKS1B, CCND1, EIF3G, SF3B4, CCNI, ZNF292, LYPD6B, RNF43, SORBS2, SMYD2, DDX24, ACTB, VPS72, LTAP1, PPIB, IER3, MYL12A, TOMM20, TSC22D1, FGF8, SEMA3C, CD99, CTHRC1, AAMP, TMED3, CCT2, CPNE1, PRMT1, YWHAZ, SEC22B, PSMB4, COMMD6, MRPL9, FBLN1, NHERF2, EIF3L, S100A4, VIM, PFN1, FGF19, TUBB2A, ILK, YAP1, GPC3, PLD3, CCNO, CNIH4, TFDP2, GAPDH, LMNA, ZAP70, SLC39A4, SULT1A1, TALDO1, IFITM2, SNRPE, PMF1, AHCY, COX7A2, TSNAX, SELENOP, TMEM9, ATP5MK, SDF2L1, PRDX3, SELENOM, EPHX1, MGST3, SDC2, UGCG, C1orf35, HSPB1, IRX3, ATP5MJ, MTPN, SQSTM1, GLMP, EMP2, ARSL, EID1, RBIS, IFITM3, HMGN3, IDH1, NENF, TUSC3, CCT7, PRDX6, NUDC, PAFAH1B3, IGDCC3, ANXA4, NDUFS2, SERPINI1, SH3BGRL, CAST, MTX1, KRT19, ERGIC3, EIF4A2, COTL1, UQCR11, RTN4, AXIN2, CHST13, TMSB10, WIF1, ETV5, GDF15, NR2F6, TUBB2B, CDK6, COQ8A, IDH3B, CTNNB1, HSPE1, OSBPL8, SNORC, EIF4EBP1, NECTIN2, PRP4K, DPEP1, PRDX1, RHEB, XRCC5, PLP2, CEMIP2, FKBP7, EIF4G2, RACK1, NFKBIA, PMVK, TCEA3, SDC1, ATP5MC2, NTPCR, KDELR1, THOC3, AMBP, P4HB, CHD9, TMA7, LSR, PSMA2, S100A11, ADI1, NOP58, LGALS3BP, ACBD6, SEC62, ITM2C, CAPZB, JTB, CRABP2, CALR, CREG1, HM13, FLRT3, FREM2, COA6, MYH7B, EEF1B2, CCT5, TMEM176A, NUDT4, NBEAL1, RSRP1, PAICS, HBB, ERP29, APOC3, ATP5F1A, TP53I3, NUCB1, MSI2, ENSA, JMJD1C, EIF5A, TBX3, UBL5, MRPS6, C1QBP, H4C3, ATP5MC3, UGDH, PDIA6, EMC7, VKORC1, DDAH2, HDGF, SGCE, ISYNA1, DYNLL1, PTPRG, CLU, HMGN2, TCF4, CTSB, G6PD, FAM107B, GUK1, NDUFA13, NPM3, ATP5F1B, WLS, ABHD12B, PPP1R7, MGST1, MEST, STARD3, TRA2A, ZFAND2A, MMP23B, LSM4, DKK4, ALCAM, TMBIM6, PFN2, ZBTB20, RNF187, DDX17, KRTCAP2, MRPS21, H3-3B, FABP1, SRRM1, LMO7, ZFAND5, TKT, PERP, RFC1, RBM8A, FOS, TRAP1, ATF5, RARRES2, CPVL, PSMF1, BZW2, RETREG2, SLC25A3, ARF5, PHB1, GPI, ANKRD12, MT1X, HPN, DNAJB1, PMP22, PLTP, HBA2, PPIA, MDK, RSL1D1, ELMO1, NUTF2, BLOC1S1, GUSB, NCSTN, SRP9, SLC39A1, TXN, ARGLU1, CD7, DNASE2, GFUS, ATRX, ATP6V1G1, PROC, ILF2, UQCRB, HAX1, ZFHX4, SSBP4, FOXA2, LAMTOR2, BTF3, APIP, PCBP1, KTN1, FN1, EMP3, GLUL, FKBP1B, TUBA4A, SLC2A1, BAMBI, KLF6, ZBTB38, DHX36, HSPA5, SAE1, ARL4A, PSMB6, H1-0, CCN2, PRCP, RNMT, NRXN3, CST1, JUNB, DDRGK1, CHPF, STK25, BCAP31, CNN2, TBCA, ZRANB2, CLDN11, TMED9, ATIC, PIGT, SNRPA1, LPAR6, COX17, BEX1, LAPTM4A, EIF3D, FARP1, LHX1, PCM1, SCCPDH, HSP90B1, DST, IRS1, DKK1, TYMS, WTAP, MMP11, NME3, MSRB2, FKBP8, GCHFR, PHLDA1, DPM3, TPM3, CD47, XRCC6, CYBA, NAXE, PPP1R16A, UFC1, DRC11, LMO4, CCT3, ANPEP, CTSZ, HSPA1A, DCAF13, APH1A, ARF1, PFDN2, APCDD1, CES1, ITM2B, MIF, CACYBP, CIRBP, BCLAF1, GADD45B, ISM1, N4BP2L2, ADIPOR1, ATRAID, HINT1, PSMD4, LYZ, GZMA, IGF2BP2, ADISSP, ADH5, WSB1, SAR1A, FAM3B, LITAF, ATXN7L3B, TSPAN4, NDUFA10, BGN, NMRK1, MZT2B, BST2, MXRA8, DPY30, SERINC2, EFNA1, ODC1, GLRX, PNISR, BTG2, GPBP1, CALD1, HES1, SEZ6L2, H2AC6, HP1BP3, GOLIM4, POLR2L, RNASE1, MAP1B, PPP2R1A, RERE, MRPL44, ARLN, COX7B, ATOX1, TBL1XR1, GSTP1, SPINT1, MFNG, USP22, GLB1, TTC3, GNG4, GPX2, ACAA2, DAP3, RBM3, HLA-A, HYAL2, PPM1G, CD320, RAN, COX6C, RND3, ATF4, KHK, TXNDC12, VCAN, IER2, GOLGB1, ALKBH7, LUC7L3, HSPD1, ZKSCAN1, PPA1, NQO1, TSC22D3, LIX1, BCAM, TAX1BP3, FDPS, MZT2A, PSMB5, GADD45A, MYDGF, NOP53, NUCB2, PCBD1, DTYMK, PDIA4, SEC11C, KMT2E, SSR2, SCAMP3, SSB, MT1E, SDHC, STMP1, BACE2, RPN2, UBC, CPE, DUSP1, EGR1, CDKN1C, IGSF8, SPINK1, APOE, MDH1, CDC123, FH, CDH2, OSTF1, CXADR, TMBIM1, BTG1, OXR1, CD82, TFPI, TBCB, ERAP2, APOC1, HAT1, TIMM8B, APMAP, NRBP1, DDOST, PEG10, H3-3A, METTL9, REST, TUBA1A, MFAP2, CAMTA1, SP5, TNRC6B, RAB6A, CERS2, EIF6, FRAS1, LDHA, PPP1CA, AUP1, ZFP36L1, RAMP1, IDH2, CCND2, ACP1, MYL9, DEGS1, NAPRT, ALDH9A1, FUCA2, H2AC25, OCIAD2, IGFBP7, RAB13, RWDD1, COX5B, FTL, OLA1, MRPS14, HMGA1, SCAF11, PRKAR1A, VMP1, SEC61G, F2, PSMD14, EPCAM, SNRPB, POLR1D, AHSG, PREB, NPM1, TMEM176B, GGH, DDT, IGFBP4, TIMCC, SNRPA, ITGB1, LEF1, CKAP4, GOLGA4, TRH, PRDX4, SERPIND1, PPIC, CST3, CHURC1, SPARC, TECR, CBX3, ENO1, S100A16, MPST, DLK1, LY6E, B4GALT3, HMGA2, CCT4, ECI1, CD8B, MUCL1, GTF2I, ALB, PRPF40A, MMADHC, AGT, SAMM50, ALDH7A1, BSG, SERTAD1, LRPAP1, ARG2
Column: mmc5.xlsx-MEC_deg-Unnamed_0; mmc5.xlsx-MEC_deg-gene

Genes (357): PCDH17, GPR83, IL22RA1, GHR, LEPR, LPAR6, KIT, TNFRSF11B, LPAR2, AGTRAP, INSR, CD151, LRRC4C, CDH11, KREMEN1, EPHA4, TNFRSF1A, LINGO1, BAMBI, SORL1, LTBR, FKBP1B, SMO, IL27RA, ERBB2, CD46, SSTR1, EPHB2, ITGA5, CDHR5, ADGRV1, PLD2, FZD1, GABRB1, GPR65, MRC2, BMPR1B, GPC4, SFRP1, PRNP, LTB4R, TRIM27, RACK1, TNFRSF4, FZD4, LRP1, CDH2, EPOR, NPR3, CHRM3, NRXN3, THBD, PKD2, IFNGR2, FAS, ROR2, GCGR, LPAR1, PKD1, XPR1, LIFR, FGFR4, GRIN2A, NOTCH3, GPC6, IL2RG, LRP10, LGR5, GRIA1, CD47, HMMR, IL1R1, F2R, CLEC7A, SPHK1, ITGA1, ITGB4, ACVR2B, DSG2, NCAM1, BMPR1A, ITGA2, ERAP1, NPTN, NGFR, CDON, FGFR1, GABRA2, PTPN6, M6PR, HTR1D, MERTK, GABRA4, ALCAM, CDH1, ITGAV, AR, EGFR, PLXNB1, PTGER2, TNFRSF10B, OSMR, ITGB8, TLR4, PTPRO, IL15RA, FZD6, NCSTN, CDHR2, INPP5K, TSKU, SSTR2, MPZ, HTR4, TGFBR2, EPHB4, TYRO3, EPHA7, GRIK2, ERBB3, S1PR1, LSR, PTK2B, CD36, AMFR, GRM3, CXCR4, PTPRS, RTN4R, ANXA6, PRLR, CD8A, PLXNC1, DRD5, PTPRA, EXTL3, ANPEP, TNFRSF19, RAMP2, JAM3, FCN1, GPER1, ADRB2, ADGRL1, NRCAM, PIK3CB, TLR2, CD2, TRPV4, AGTR1, IL1R2, IFNAR1, IL4R, CLDN11, C5AR1, PLXNA2, NRXN2, NECTIN3, CMKLR1, CSF1R, TNFRSF14, ROBO1, SV2A, IL13RA1, DERL1, TFRC, PTPRF, CALM1, PVR, SORCS3, RGMB, IGF2R, AXL, EPHB1, ATRN, TNFRSF25, ACVR1, TNFRSF12A, LY96, AGER, EFNA3, FZD7, ITGB1, GFRA1, DCHS1, F11R, CCR6, STRA6, KCNJ10, NTNG2, CDH3, SLC40A1, FZD8, MET, FZD5, SCARA3, FRZB, JAM2, SPN, UNC5B, PDGFRA, SCARB2, SDC3, VCAM1, CD4, TNFRSF10D, MYLK, DDR2, RAMP1, VDR, P2RX4, SDK1, IL6ST, CELSR2, DLG1, RRBP1, SEC63, FZD9, GRIA3, CD7, SDC1, NOTCH2, DAG1, PTPRD, AMOT, COLEC12, EFNB3, EPHA6, LRP6, OCLN, IL7R, FGFR3, KLRG1, LGR4, CUL5, PECAM1, NOTCH4, EFNA4, PTGER1, PLXNB2, FOLR1, SDC2, PTGDR2, NLGN4Y, FGFRL1, ICAM2, S1PR2, IL10RA, CD74, RYK, ITGA6, PTPRK, IL18R1, PTPRC, NECTIN1, ITGB2, MSR1, FCGR2A, CSF3R, TRPV1, RASA3, IL17RB, KREMEN2, EPHA2, EDAR, PTPRG, UNC5C, IGF1R, PLAUR, MGRN1, TRPV2, GPR37, CADM1, LDLR, KCNJ2, TNFRSF1B, PLXNA1, DSC2, ATP6AP2, BMPR2, OGFR, PCDH7, DAB2, ITGB5, ACKR2, MCC, ACVR2A, CLSTN1, ICAM1, ENG, DLG4, IL1RAP, PTCH1, EBP, PDGFRB, TRAF2, IL10RB, NEO1, NRP1, ADRA2A, GFRA3, KDR, GLG1, IFNGR1, FZD3, FCGR3A, PTPRZ1, HTR2B, ANTXR1, IFNAR2, IFNLR1, CD44, CD99, F3, GPC1, CD3D, ADRA2C, SDC4, ACVR1B, SORT1, FLT1, ACKR3, GABRA3, PTPRM, PTGER4, ROBO2, NPR2, PTK7, ROR1, FAT1, EPHB3, PLXNA3, NRP2, RTN4RL2, CD163, FGFR2, LRP5, PCDH1, ITPR1, SLC1A5, VTN, S1PR3, ITGA9, TGFBR3, LRP11, IGSF1, ABCA1, ROBO3, NECTIN2, ITGAE, TNFRSF21, IL6R, DDR1, JMJD6, TGFBR1, CD3G, SCARB1
Column: mmc6.xlsx-Sheet1-CCL5

Paper: PMC12629803
